Source: Rummagene, which extracts columns of genes from supplementary tables. Genes are given as human symbols even where the study used another organism, and not in the table's order.

Genes (9): FABP4 PCNA CHRNG FASN CCND2 GAPDH CCNA2 CCNB1 CDKN1A
Column: ab-22-0144.nxml--Primer_name
Caption: factor, and the sequence of all real-time fluorescent quantitative PCR primers is shown in **Table 1**  Primer specific informationGAPDHCHRNGPCNACCNB1CCNA2CCND2CDKN1APPARγC/EBPαFABP4FASN

Paper: PMC9834735
